Paper: PMC7957429
Gene lists read by software from the paper's tables and supplementary files (Rummagene). Names were converted to human gene symbols, whatever the organism studied; row order is not kept.

Column: EMBJ-40-e104296-s005.xlsx-B_NF-kB_targets-Unnamed_0
Caption: An RNA‐seq analysis revealed distinct transcriptomes in both NF‐κB phases (Fig 1C and Tables **EV1**)  Dataset EV1  Click here for additional data file
Genes (282): ABCA1 ABCB1 ABCG8 ADAM19 ADORA2A AFP AGER AGT AHCTF1 AKR1C1 AMACR AMH ANGPT1 APOD APOE AR ASPH ASS1 ATP1A2 B2M BACE1 BAX BCL2 BCL2A1 BCL2L1 BCL2L11 BCL3 BDKRB1 BDNF BGN BLNK BMI1 BMP2 BMP4 BNIP3 BTK C3 C4A CASP4 CAV1 CCL2 CCL28 CCND1 CCND2 CCND3 CD209 CD274 CD38 CD40 CD44 CD48 CD83 CD86 CDK6 CDKN1A CDKN2A CFB CFLAR CHI3L1 CREB3 CRP CSF1 CSF2 CTSB CXCL10 CXCL11 CXCL2 CXCL3 CXCL5 CXCL6 CXCL8 CYP19A1 CYP27B1 CYP2E1 DCTN4 DIO1 DMP1 DPYD DUSP1 E2F3 EBI3 EDN1 EGFR ELF3 ENG ENO2 ERBB2 F11R F3 F8 FAS FASLG FCER2 FCGRT FN1 FOS FSTL3 FTH1 GAD1 GADD45B GBP1 GCLC GCLM GCNT1 GNAI2 GRIN2A GRM2 GSTP1 GUCY1A2 HAMP HAS1 HBE1 HIF1AN HLA-B HLA-G HMGN1 HMOX1 HPSE HSD11B2 HSD17B8 ICAM1 IDO1 IER2 IER3 IFI44L IGFBP1 IGFBP2 IL11 IL12A IL12B IL13 IL15 IL1A IL1B IL1RN IL23A IL6 INHBA IRF1 IRF2 JUNB KCNK5 KISS1 KITLG KLF10 KLK3 KRT15 KRT3 KRT5 LAMB2 LCN2 LEF1 LGALS3 LTA LTF LYZ MADCAM1 MBP MDK MMP1 MMP10 MMP3 MMP9 MUC22 MYB MYC MYLK NCAM1 NFKB1 NFKB2 NFKBIA NFKBIZ NOS1 NOS2 NOX1 NQO1 NR3C1 NR4A2 NRG1 NUAK2 OLR1 OXTR PAFAH2 PAX8 PDE7A PDGFB PDYN PENK PGK1 PGR PI3 PIGF PIK3CA PIM1 PLAU PLCD1 PLK3 PPARGC1B PPP5C PRDM1 PRF1 PRKACA PRKCD PSME1 PTAFR PTEN PTGIS PTGS2 PTPN1 PTS PTX3 RACK1 RAG1 RBBP4 RELB REV3L RIPK2 S100A10 S100A4 S100A6 SAA1 SAA2 SAT1 SDC4 SELE SELP SENP2 SERPINA1 SERPINB1 SERPINE1 SERPINE2 SKP2 SLC16A1 SLC6A6 SNAI1 SOX9 SPP1 ST6GAL1 ST8SIA1 STAT3 STAT5A SUPV3L1 TACR1 TAP1 TAPBP TF TFEC TGM1 TGM2 THBS1 THBS2 TIFA TLR9 TNC TNF TNFAIP2 TNFAIP3 TNFRSF1B TNFRSF9 TNFSF10 TNFSF13B TNFSF15 TNIP1 TNIP3 TP53 TRAF1 TRAF2 TREM1 TRPC1 UBE2M UCP2 UPP1 VCAM1 VEGFC VIM VPS53 WNT10B WT1 XDH XIAP YY1 ZNF366

Column: EMBJ-40-e104296-s005.xlsx-C_SASP_AND_SIR-Unnamed_1
Caption: An RNA‐seq analysis revealed distinct transcriptomes in both NF‐κB phases (Fig 1C and Tables **EV1**)  Dataset EV1  Click here for additional data file
Genes (7): BMP2 CSF2 CXCL8 FAS GDF15 IL1A JUN

Column: EMBJ-40-e104296-s005.xlsx-C_SASP_AND_SIR-Unnamed_2
Caption: An RNA‐seq analysis revealed distinct transcriptomes in both NF‐κB phases (Fig 1C and Tables **EV1**)  Dataset EV1  Click here for additional data file
Genes (31): BMP2 CCL20 CCL7 CSF2 CSF2RB CXCL5 CXCL8 EGFR FAS FGF7 FN1 GDF15 GEM ICAM3 IGFBP1 IGFBP2 IGFBP6 IGFBP7 IL13 IL1A IL1B IL6 IL7 IQGAP2 ITGA2 MMP1 MMP10 MMP14 MMP3 PIGF TIMP1

Column: EMBJ-40-e104296-s005.xlsx-C_SASP_AND_SIR-Unnamed_7
Caption: An RNA‐seq analysis revealed distinct transcriptomes in both NF‐κB phases (Fig 1C and Tables **EV1**)  Dataset EV1  Click here for additional data file
Genes (17): CD14 CPA2 CXCL10 CXCL3 CXCL5 IFIT2 IFIT3 IL1A IL1RN ISG15 ITGA2 MAPK11 MSX2 OAS2 OLR1 PLA2G2A PLA2G2F

Column: EMBJ-40-e104296-s007.xlsx-Antibody_list-Table_EV2_Antibody_validation
Caption: For a list of antibodies, See Table **EV2**  Table EV2  Click here for additional data file
Genes (20): ACTB ATM CDK4 CDKN1A CXCL8 IKBKB IKBKG IL1A LDHA MAP3K14 NFKB1 NFKB2 NFKBIA PARP1 REL RELA RELB TP53 TRAF6 TUBA1A
